Source: Rummagene, which extracts columns of genes from supplementary tables. Genes are given as human symbols even where the study used another organism, and not in the table's order.

Genes (107): ACE2, ADAMTS6, ADGRG5, AGBL2, AKR1C1, AKR1C2, AMT, BOLA2-SMG1P6, C1orf54, C5, C6orf15, CAPNS2, CAVIN4, CCDC62, CCNB3, CD163L1, CD72, CELA1, CFAP157, CIMAP2, CLCA2, CLPSL2, CMTM1, COL2A1, DACT3, DDO, DOCK11, EGR3, EMX2, FER1L5, FGF21, GARIN1A, GNAT2, GOLGA8Q, GPC2, GPT, GTPBP6, H1-4, H1-5, H3C7, H4C15, HS3ST2, HSD17B11, HYAL1, IGSF23, ILDR2, INHBC, IQGAP2, KCNRG, KRT32, KYNU, LCTL, LGALS4, LGALS9, LOC105378947, MIP, MMP10, MMP17, MYEOV, MYL11, NOXO1, NTN5, OSR1, PAOX, PLA2G4B, PRDM7, PRKCG, PRR16, PRUNE2, PYY, RASL12, RGPD5, RNF151, RPRML, S100P, SERPINB2, SFTA2, SH2D3C, SHBG, SLC2A9, SLC49A3, SLC51A, SLC9A9, SLURP1, SMIM11, SMN1, SNAP25, SNURF, SPEM2, STK32A, SULT1B1, SYT11, TBC1D3E, TIAM2, TLCD3B, TMEM81, TNFSF15, TRIM22, TSACC, U2AF1, UBE2QL1, UPK3BL2, VWA3B, XAF1, YY2, ZBED6, ZNF66
Column: iovs-67-11-25_s004.xlsx-Sheet1-gene_id

Paper: PMC13576987
